Paper: PMC7019165
Gene lists read by software from the paper's tables and supplementary files (Rummagene). Names were converted to human gene symbols, whatever the organism studied; row order is not kept.

Column: thnov10p2115s3.xlsx-Up_382sites-Gene_names
Caption: Supplementary table 2  Click here for additional data file
Genes (267): ACIN1 ADAR ADRM1 AFAP1 AFF4 AJUBA AKIRIN2 ANKHD1 ANLN ANTXR1 ARHGAP11A ARHGAP39 ARHGEF16 ARHGEF2 ATAD2 ATN1 ATR ATXN2L BAZ1B BAZ2A BCORL1 BRAP C2CD3 C5AR1 CALD1 CASP8AP2 CCAR1 CCDC86 CD276 CDC37 CENPC CENPF CEP55 CHAMP1 CHD4 CIT CNOT12 COL9A3 COPA CSNK2B CTR9 CTTN CUL2 CUL4B DCAF15 DDA1 DDR2 DDX21 DDX24 DENR DHX9 DIDO1 DNM1L DNMT1 DPYSL2 ECT2 EIF3J EIF4B EIF4G1 EPS15 ERRFI1 ESF1 FAM76B FASN FBL FGD6 FKBP4 FLNB FN1 FNBP4 FNDC3B FOSL2 FOXK1 GFPT2 GINS2 GMIP GMPS GORASP2 GP1BA GP1BB GRAMD1A H1-10 H1-3 HAT1 HDGF HDGFL2 HMGA1 HMGN1 HMGXB4 HNRNPA1 HNRNPK HSP90AB1 HSPB1 HUWE1 ILF3 KIAA1217 KIF4A KPNA2 LARP4 LCP1 LIG3 LMNA LMNB1 LMO7 LRRC41 LRRFIP1 LRWD1 LTBP2 MAP4 MAP7 MAP7D1 MASTL MATR3 MBD4 MBIP MCM3 MED13 MED14 MEPCE MGA MIS18BP1 MKI67 MLLT1 MORC2 MPRIP MSR1 MTDH MYH9 MYO9B NBN NCAPH NCOR1 NES NFIL3 NIFK NIPBL NOC2L NOL8 NOLC1 NOP2 NOP56 NOP58 NPM1 NSRP1 NSUN2 NT5C2 NUCKS1 NUCLEOLIN NUF2 NUFIP2 NUP155 NUP188 NUP214 NUP35 NUP50 NUP88 NUP98 NUSAP1 OAS2 PAICS PALLD PALM2AKAP2 PDS5A PEAK1 PGAM5 PHF8 PI4K2A PIK3C2A PLEC PML PNPLA2 POLR1G PPAN PPFIBP1 PPIG PPME1 PPP1R12A PRAM1 PRKDC PRP4K PRRC2A PRRC2B PRRC2C PSMD1 PTPN12 PUM2 PXN RAB11FIP1 RAB7A RAI1 RANBP2 RBM14 RBM34 RBM39 RCC1 REPS1 REXO4 RIF1 RPL12 RPS3 RRBP1 RSF1 RSL1D1 SBNO2 SCAF11 SEC16A SEC61B SENP1 SERBP1 SH3PXD2A SKAP2 SMARCA4 SMARCA5 SMPD4 SON SP100 SPEN SQSTM1 SRRM1 SRRM2 SRSF11 SRSF2 SSB STK10 STMN1 STX5 STX7 SYNRG TAF15 TAGLN2 TBC1D4 TCOF1 TEX2 TLN1 TMEM176B TMEM45A TMPO TNS3 TOP2A TOPBP1 TP53 TP53BP1 TPX2 TRAM1 TRIM28 TRIO UBAP2L UBN2 UFD1 ULK1 UNG UTP20 VAPB VIM WAPL WDR75 WIZ XIRP1 XPO5 XRCC1 ZBTB21 ZC3H11A ZC3HC1 ZMYM2 ZMYND8 ZNF638 ZYX

Column: thnov10p2115s3.xlsx-down_345sites-Gene_names
Caption: Supplementary table 2  Click here for additional data file
Genes (240): ABCC3 ABCF1 ABLIM1 ADD1 AGAP1 AHNAK AKAP12 AMPD2 ANK2 ANKRD28 ARAF ARFGAP3 ARFGEF3 ARHGAP20 ARHGAP32 ARHGEF11 ARHGEF26 ARID1B ATG9A ATXN1L BAG3 BCAS1 BCLAF1 BEST4 BIN1 BLNK C1orf116 C2CD5 C6orf132 CA2 CAV1 CAVIN2 CCDC88C CD2AP CD99 CDC23 CDC42BPA CDC42EP5 CEP170B CGN CHGA CHGB CLDN18 CLINT1 CMTM4 CNBP COBLL1 CRACDL CROCC CSRP1 CTNNA1 CTNNB1 CTNND1 CTNND2 DAAM2 DAPK2 DBNL DENND4A DENND4C DES DNAJC6 DOCK5 DSTN DTNA EEIG1 ENAH EPB41 EPB41L2 EPN1 ERICH5 EXOC3L4 FAM117A FARP1 FLNA FRY FXYD1 GAB1 GALNT3 GAP43 GATA5 GCSAML GIGYF2 GLCCI1 GOLGA4 GPHN GREM2 HNRNPD HYCC2 IBTK INTS5 IRAG1 IRX5 ITGB7 ITPKB JPH2 KANK2 KBTBD11 KCNK10 KHNYN KIAA1671 KIF13B KIT KLC4 LAD1 LARP1B LASP1 LGALS3BP LIMA1 LIMCH1 LIME1 LPP LSR LZTS3 MAGI3 MAP3K21 MAP7D2 MAPT MARK2 MARVELD2 MAST4 MAVS MBD1 MICALL1 MICALL2 MLPH MON1A MTA1 MVB12A MYEF2 MYH11 MYRIP NCAM1 NCOR1 NDRG2 NECAP1 NEK1 NFATC2 NFIX NHSL3 NINL NR2C2 NR3C2 OCIAD1 OSBPL7 PABIR1 PAK1 PARD3B PAWR PCDH7 PDHA1 PDX1 PDXDC1 PDZD2 PER1 PGM1 PGM5 PHACTR2 PHLDB2 PI4KA PKP2 PKP3 PLEKHA5 PLEKHA6 PLEKHA7 PLIN3 PLN PPIP5K1 PPP1R14A PPP6R2 PRKAR2A PRKAR2B PRKCH PTGDR2 PTPRZ1 RAD9A RALGPS1 RAP1GAP RAP1GAP2 RBM27 RBM47 RICTOR RNF123 SACK1E SACK1F SELPLG SH3BP1 SIDT2 SKIC2 SLAIN2 SLC44A1 SLC4A4 SMPD3 SNTB1 SNTB2 SORBS1 SORBS2 SOWAHA SOWAHB SPIRE1 SPTAN1 SSH3 STK39 STX17 STXBP1 SUCLA2 SVIL SYNM SYNPO2 SYTL2 TAGLN TBC1D10A TBC1D17 TBX2 TBXA2R TC2N TCF3 TJP1 TJP2 TJP3 TMEM94 TMF1 TNFRSF14 TNK1 TNS1 TNS2 TOM1L1 TPD52 TRAPPC14 TSC1 TTC4 TTC7B UBE2J1 VILL VSIG2 WDR13 WIPF3 ZC3H13 ZCCHC8 ZNF358 ZNF407

Column: thnov10p2115s8.xlsx-Up_361sites-Gene_names
Caption: Supplementary table 7  Click here for additional data file
Genes (258): ACIN1 ACLY ACOX1 ADAR ADNP AFAP1 AGO2 AHCTF1 AKAP1 AKAP9 AMMECR1L ANKHD1 ANKRD17 APOBR ARHGAP25 ATAD2 BAZ1B BIN2 BNIP2 BPTF BRCA1 BRWD1 C5AR1 CALD1 CAMSAP2 CBX3 CBX4 CCDC88A CCNL1 CDC25B CDC25C CDC42EP4 CDCA2 CDK17 CENPC CENPF CEP170 CEP250 CHAMP1 CHEK1 CHEK2 COIL CTPS1 DAB2 DDX21 DDX5 DENND5A DLGAP5 DNAJC19 DOCK2 DOCK6 ECT2 ENSA ESCO2 ESF1 FAM114A2 FBL FGA FGB FGD6 FLNA FLNB FN1 FNDC3B FOXK1 FTSJ1 FTSJ3 GAS2L3 GNL3 GP1BB GTF2I GTF3C1 GTPBP4 H1-10 H1-4 H1-5 HAT1 HCFC1 HMGN1 HNRNPK HPS5 HSF1 HTATSF1 IFI16 ILF3 ILRUN INCENP IQGAP1 ITPKB JCAD JMJD1C KANSL1 KAT7 KIAA0930 KIAA1217 KIF11 KIF4A KNL1 KPNA2 KPNA5 KRTCAP2 LAMTOR1 LCP1 LIG1 LIG3 LMCD1 LMNA LMNB1 LRWD1 MAP1A MAP1B MAP4 MAPRE1 MBD4 MCM2 MDC1 MKI67 MORC2 MSANTD2 MTDH MTUS1 MUC1 NAP1L1 NASP NBN NCAPG NCAPH NCBP3 NCOA5 NES NFIL3 NFRKB NHSL2 NIFK NOC2L NOLC1 NOP2 NOP58 NPM1 NUCKS1 NUCLEOLIN NUMA1 NUP153 NUP155 NUP188 NUP214 OBI1 ORC1 OSBPL8 PAG1 PALLD PALM2AKAP2 PAXBP1 PDS5A PDS5B PEX14 PHF3 PIK3AP1 PLEC PLEK PLEKHG2 PNN POLR1G PPP1R12A PPP1R18 PRAM1 PRPF3 PRR11 PRRC2A PRRC2C PSMD1 PTDSS1 PTPN12 PTPN2 PTPRK PUM1 PXDC1 PXN RAB13 RAB7A RANBP2 RASIP1 RBM34 RCSD1 RELB RFC1 RIF1 RPL12 RPL14 RPS6 RPS6KB1 RPUSD2 RRBP1 RRP1B RRP36 RSL1D1 RTN3 SAMHD1 SAMSN1 SCAMP2 SCAMP3 SEPTIN4 SEPTIN7 SH3KBP1 SMARCAD1 SNRPC SP140 SPNS2 SQSTM1 SRRM2 SSRP1 STAT1 STAT5A STK10 STOM SUCO SVIL TAF15 TAP1 TBC1D5 TCOF1 TELO2 THEMIS2 TK1 TMEM164 TMEM201 TMPO TNC TNFAIP3 TNS3 TNS4 TOP1 TOP2A TP53BP1 TPD52L2 TPR TPX2 TTF1 UBA1 UFD1 USP36 USP42 VAMP3 VASP VIM VRK3 VSIR WAPL WIPI2 WIZ XAF1 YRDC ZBTB21 ZC3H13 ZC3HAV1 ZNF106 ZRSR2 ZYX

Column: thnov10p2115s8.xlsx-down_388sites-Gene_names
Caption: Supplementary table 7  Click here for additional data file
Genes (251): AAMDC ABLIM1 AGAP1 AGAP3 AHNAK ALDOA AMPD2 ANK3 ANKRD28 APPL1 ARFGEF3 ARHGAP12 ARHGAP21 ARHGEF16 ARHGEF28 ARHGEF37 ARID1A ARID2 ATG9A ATP1A1 ATP7A BAG3 BAG4 BAZ1A BNIP5 C17orf75 C1orf116 C9orf152 CAAP1 CAMK2B CARTPT CCDC88C CCNL2 CCSER1 CD163L1 CDC23 CDH1 CDK18 CHGA CKMT1A CLASP2 CMTM4 CNOT12 CRACDL CRB3 CREBZF CROCC CTNNA1 CTNND1 CTNND2 CWC15 DAPK2 DENND4C DNM3 DOP1B DPH2 DSG2 DSP DYNC1LI1 EEIG1 EIF4ENIF1 EPB41L4B EPN1 EPN3 EPS8L1 ERBIN ETV6 EXOC3L4 F2RL1 FAM110C FAM13A FARP1 FARP2 FRK FTH1 GAPDH GATA4 GJB1 GLCCI1 GOLM1 GPHN GPKOW GPRC5C GRAMD4 GREM2 GRIP2 GSE1 H4C1 HIRA HNF4G HOOK2 HSPB6 HYCC2 IBTK IQGAP2 IRS2 ITPR3 KANK1 KGD4 KHNYN KIAA0930 KIAA1671 KIF13B LACTB LARP1B LIME1 LMNA LRCH1 LRRC1 LSR MAGI1 MAGI3 MAP3K21 MAP4K3 MAPT MARK2 MARVELD2 MDH2 MEF2D METTL3 MFSD6 MLPH MPZ MRTFA MTCL1 MTFR1L MTX3 MUC5AC MYEF2 MYH14 MYO18A MYRIP NAPEPLD NAXD NCOA6 NCOR1 NDRG1 NDRG2 NEK1 NEK4 NHSL3 NOSTRIN NPDC1 NR3C2 OCLN PALS1 PARD3B PATL1 PBX2 PDHA1 PDLIM7 PGLS PGRMC2 PHACTR2 PHACTR4 PIK3C2B PIP4K2A PKP2 PKP3 PLCD3 PLEKHA6 PLEKHA7 POSTN PPFIBP2 PPIP5K1 PPM1H PPP1R13B PPP1R3D PPP2R5A PRDX5 PRICKLE2 PRKAG2 PRKAR2A PRKCA PRKCD PTGDR2 PTGR2 PTPN3 PTPRN2 QSOX1 RAP1GAP RAP1GAP2 RBM27 RFX3 RNPS1 RPS6KA1 SACK1E SACK1F SACK1H SAMD1 SAP130 SARS2 SDCBP SEPTIN9 SH2D3A SH3BP2 SH3BP5L SHANK2 SHROOM3 SHTN1 SIGIRR SIRT6 SKIC2 SLC16A1 SLC26A6 SLC39A5 SLC44A3 SLC4A2 SLC9A1 SLC9A2 SMPD3 SNX2 SORBS1 SOS1 SOWAHB SOWAHC SSH3 STK39 SYAP1 SYN1 SYNPO2 SYNRG SYTL2 TACC2 TBC1D10B TBC1D4 TC2N TJP2 TJP3 TLN2 TMCC3 TNIK TNK1 TRIM2 TRMT13 TSHZ1 USP54 UTRN VWA5A WDR20 WIPF2 WNK2 WNK4 YRDC ZC3HAV1 ZCCHC8 ZDHHC20 ZFPM1 ZNF407 ZNF687 ZZEF1

Column: thnov10p2115s5.xlsx-KSEA_m_3_p_0_05-Kinase_Gene
Caption: Supplementary table 4  Click here for additional data file
Genes (14): ATR CAMK2A CDK1 CDK2 CHEK2 ERBB2 GSK3B MAP2K1 MAPK13 MAPKAPK2 MTOR PRKAA1 PRKACA RET

Column: thnov10p2115s5.xlsx-Overlap_of_identified_kinases-Kinase_Name
Caption: Supplementary table 4  Click here for additional data file
Genes (241): AAK1 ABL1 ABL2 ACVRL1 AKT1 ARAF ATM ATR AURKA AURKB BCKDK BCR BMP2K BRAF BRD2 BRD3 BRD4 CAMK1 CAMK1D CAMK2A CAMK2D CAMK2G CAMKK2 CASK CDC42BPA CDC42BPB CDC42BPG CDC7 CDK1 CDK10 CDK11B CDK12 CDK13 CDK14 CDK16 CDK17 CDK18 CDK2 CDK4 CDK5 CDK6 CDK7 CDK9 CDKL5 CHEK1 CHEK2 CIT CLK3 CLK4 CSNK1A1 CSNK1D CSNK1E CSNK2A1 CSNK2A2 DAPK2 DCLK1 DDR2 DSTYK DYRK1B DYRK2 EEF2K EGFR EIF2AK4 EPHA1 EPHA2 EPHB2 EPHB4 ERBB2 ERBB3 ERN2 FES FRK FYN GRK2 GRK5 GRK6 GSK3A GSK3B HCK HIPK1 HIPK2 HIPK3 IGF1R IKBKB IKBKE ILK JAK1 JAK2 KALRN KIT KSR1 LATS1 LATS2 LCK LIMK1 LIMK2 LMTK2 LRRK2 LYN MAP2K1 MAP2K2 MAP2K4 MAP2K6 MAP3K1 MAP3K11 MAP3K13 MAP3K2 MAP3K20 MAP3K21 MAP3K3 MAP3K4 MAP3K5 MAP3K7 MAP3K8 MAP4K2 MAP4K3 MAP4K4 MAP4K5 MAPK1 MAPK11 MAPK13 MAPK14 MAPK3 MAPK7 MAPK8 MAPK9 MAPKAPK2 MARK2 MARK3 MAST2 MAST3 MAST4 MASTL MATK MELK MET MINK1 MKNK2 MST1R MTOR MYLK NEK1 NEK11 NEK4 NEK7 NEK9 NRBP1 NRBP2 NUAK1 OXSR1 PAK1 PAK2 PAK4 PDGFRA PDPK1 PEAK1 PKN1 PKN2 PKN3 PLK1 PRAG1 PRKAA1 PRKACA PRKCA PRKCB PRKCD PRKCE PRKCG PRKCH PRKCI PRKCQ PRKCZ PRKD1 PRKD2 PRKD3 PRKDC PRKG1 PRP4K PTK2 PTK2B PTK6 RAF1 RET RIOK1 RIOK2 RIPK1 RIPK2 RIPK3 ROCK1 ROCK2 RPS6KA1 RPS6KA3 RPS6KA4 RPS6KB1 RPS6KB2 SCYL2 SGK1 SGK3 SIK1 SIK2 SIK3 SLK SMG1 SNRK SRC SRPK1 SRPK2 STK10 STK11 STK17B STK25 STK3 STK32C STK38 STK39 STK4 SYK TAF1 TAOK1 TAOK3 TBCK TGFBR2 TLK1 TNIK TNK1 TP53RK TRIM24 TRIM28 TRIO TRPM7 TRRAP TTN TYK2 UHMK1 ULK1 ULK2 VRK3 WEE1 WNK1 WNK2 WNK4

Column: thnov10p2115s9.xlsx-KSEA_m_3_p_0_05-Kinase_Gene
Caption: Supplementary table 8  Click here for additional data file
Genes (32): ATM ATR AURKA CDC7 CDK1 CDK2 CDK3 CDK4 CDK6 CHEK2 CSNK2A1 EEF2K GSK3B JAK2 MAPK13 MAPK3 MAPKAPK2 PDK1 PDK2 PDPK1 PLK1 PRKACA PRKCA PRKCB PRKCD PRKG1 RPS6KA1 RPS6KA3 RPS6KB1 SGK1 SRC UHMK1
